Source: Rummagene, which extracts columns of genes from supplementary tables. Genes are given as human symbols even where the study used another organism, and not in the table's order.

Genes (15): ABO, C1GALT1C1, CD209, CEP57, CTF1, F8, GNAI3, GOLM1, IL3RA, LRRN1, PSME1, QSOX2, SELE, SELENOS, VPS29
Column: fcvm-09-985121.nxml--Unnamed_0
Caption: and VPS29 and CAD were significant in weighted median, IVW, MR-Egger and MR-PRESSO analyses (**Table 1**)  Association between circulating protein levels and CAD and AMICADABOC1GALT1C1C5orf38CD209CEP57CTF1F8GNAI3GOLM1IL3RALRRN1PSME1QSOX2SELEVIMPVPS29AMI

Genes (69): AIRE, APOB, ARHGEF26, ARL3, ASAP2, ATXN2, AXL, CACFD1, CCDC30, CFDP1, CHST9, CPD, CYP4F2, DDB1, DDT, DHX36, ENTR1, FAM117B, FLYWCH2, FNDC3B, FTCD, GATB, GPR149, GSR, IP6K2, IPO9, ITGB7, JCAD, JTB, KIF20B, LPL, LRRC49, MAPK11, MAPKAPK5, MDN1, MRAS, MRS2, MTHFSD, MYH11, MYO15A, NECTIN2, NEK9, NUDT5, ORC4, OSBPL7, PARP12, POC1B, PRR16, RAB11FIP3, RESF1, RPL14, RRBP1, SASS6, SMARCA4, SMG6, SNF8, SOX5, STAT5B, STKLD1, TBC1D9B, TCF21, TIMM22, TMEM254, TNS1, UBE3D, USP22, ZC3H12D, ZNF519, ZNF652
Column: Data_Sheet_1.xlsx-table_S1-Unnamed_12
Caption: ≥ 0.05 were considered. The results of the HEIDI tests are presented in the **Supplementary Tables S1**  Click here for additional data file

Genes (12): ARL3, ATP5MC1, CFDP1, DHX36, FAM117B, JCAD, MAPKAPK5, MRAS, RRBP1, SH2B3, SMARCA4, TCF21
Column: Data_Sheet_1.xlsx-table_S2-Supplementary_table_S2_Associations_between_gene_expressions_in_different_tissues_and_CAD
Caption: ≥ 0.05 were considered. The results of the HEIDI tests are presented in the **Supplementary Tables S1**  Click here for additional data file

Genes (19): ARHGEF26, AXL, CPD, FNDC3B, IPO9, JCAD, KIF20B, MAPK11, MAPKAPK5, MRAS, MYH11, RAB11FIP3, RPL14, SMG6, TBC1D9B, TIMM22, TNS1, USP22, ZNF652
Column: Data_Sheet_1.xlsx-table_S3-Supplementary_table_S3_Differentially_methylated_genes_in_FTO-overexpressing_HASMCs; Data_Sheet_1.xlsx-table_S3-Unnamed_1
Caption: ≥ 0.05 were considered. The results of the HEIDI tests are presented in the **Supplementary Tables S1**  Click here for additional data file

Genes (11): AIRE, ARHGEF26, ASAP2, FTCD, MAPK11, MDN1, MRAS, MTHFSD, MYO15A, OSBPL7, SMG6
Column: Data_Sheet_1.xlsx-table_S4-Supplementary_table_S4_Differentially_methylated_genes_in_human_PBMCs_of_five_CAD_cases_and_five_controls
Caption: ≥ 0.05 were considered. The results of the HEIDI tests are presented in the **Supplementary Tables S1**  Click here for additional data file

Genes (41): APOB, ARHGEF26, ATP5MC1, ATXN2, CFDP1, CPD, DDB1, DDT, DHX36, FAM117B, FLYWCH2, FNDC3B, FTCD, GSR, IP6K2, ITGB7, JTB, KIF20B, MAPKAPK5, MDN1, MRS2, MYH11, NUDT5, ORC4, OSBPL7, POC1B, RAB11FIP3, SASS6, SH2B3, SMARCA4, SOX5, STAT5B, STKLD1, TBC1D9B, TMEM254, TNS1, UBE2Z, UBE3D, ZC3H12D, ZNF519, ZNF652
Column: Data_Sheet_1.xlsx-table_S5-Supplementary_table_S5_Differentially_expressed_genes_in_human_PBMCs_of_93_CAD_cases_and_48_controls
Caption: ≥ 0.05 were considered. The results of the HEIDI tests are presented in the **Supplementary Tables S1**  Click here for additional data file

Genes (6): ARL3, CACFD1, IP6K2, NECTIN2, POC1B, STKLD1
Column: Data_Sheet_1.xlsx-table_S6-Unnamed_4
Caption: ≥ 0.05 were considered. The results of the HEIDI tests are presented in the **Supplementary Tables S1**  Click here for additional data file

Genes (43): ABO, ADGRF5, ADH1B, ARL3, B3GNT2, C1GALT1C1, CD209, CD300A, CD300C, CEP57, CTF1, DOCK9, F8, FAM3D, FLT4, GLCE, GOLM1, ICAM2, ICAM5, IL3RA, INSR, ISLR2, KDR, KIN, LRRN1, MBL2, MET, PRDM1, PSME1, QSOX2, S100A13, SELE, SELENOS, SELP, STOM, TBCA, THSD1, TLR4, TMPRSS11D, TNS2, TPST2, TXNDC12, VPS29
Column: Data_Sheet_1.xlsx-table_S6-Unnamed_11
Caption: ≥ 0.05 were considered. The results of the HEIDI tests are presented in the **Supplementary Tables S1**  Click here for additional data file

Paper: PMC9530202
